Gene lists read by software from the paper's tables and supplementary files (Rummagene). Names were converted to human gene symbols, whatever the organism studied; row order is not kept.

Genes (57): DLK1, CCL19, IGFBP1, VCAM1, PCSK9, SELP, CCL17, VEGFA, HGF, HAVCR1, IGFBP2, CCL20, IL2, SPP1, ICAM1, IL7, RBP4, IGFBP6, CRP, IL17A, EGF, TNFRSF11B, CXCL13, IL22, MPO, IL13, IL5, IGFBP3, CD40, PTX3, IL3, IL11, GDF15, IL1RN, LIF, IGFBP5, CCL11, MMP9, MMP2, IL6, DPP4, CCL22, CCN4, CD14, IL10, MMP3, CXCL16, CD160, SCO2, LCN2, CXCL11, IL4, IL15, TNFSF13B, CCL21, DKK1, SELE
Column: 42003_2022_3266_MOESM4_ESM.xlsx-Fig6-Unnamed_0
Caption: article and its supplementary information files. Source data can be found in Supplementary Data **1**  Supplementary Data 1

Paper: PMC8983691
